Gene lists read by software from the paper's tables and supplementary files (Rummagene). Names were converted to human gene symbols, whatever the organism studied; row order is not kept.

Genes (10): AREG BGLAP BMP2 CNP GAPDH GPR68 IGFBP5 NPR3 RUNX2 SFRP2
Column: 13287_2022_Article_2992.nxml--Genes
Caption: using the 2−ΔΔCT method. The primer sequences used for qRT-PCR are listed in Table **1**  Sequences of gene-specific primers used in the present studyOCNRUNX2ALPGAPDHβ-ActinBMP2CNPAREGIGFBP5GPR68SFRP2NPR3

Paper: PMC9284897
